Paper: PMC5636111
Gene lists read by software from the paper's tables and supplementary files (Rummagene). Names were converted to human gene symbols, whatever the organism studied; row order is not kept.

Column: pone.0185797.s008.docx-0-genes
Caption: p-values < 0.05, of which 74 FTD seeds, indicative of association with the disease (**S1 Table**)  Maximum Likelihood Estimates (MLE) of the SEM regression parameters.SEM parameter estimation is based on the mean difference between the group variable C (0 = control, 1 = case) for each node, adjusted by its parents in the extracted Steiner Tree. Standard errors are calculated by bootstrap (B = 1000 resampling). Significant estimates (p-value < 0.05) are reported in bold.(DOCX)  Click here for additional data file
Genes (167): STAT5B, IL1A, LRP1, THRB, TPM3, SETD2, PPP1CC, RELN, TJP3, PIK3C3, TUBA1C, PGM1, MAPK11, MAPK8, AK5, JUN, GNG7, ADCY3, ESR1, FOXO1, ARRB2, PLCB3, GABARAPL2, PRKCE, HOMER2, INPP4B, RASA3, UGP2, PDE10A, FGFR1, GJA1, CREB3L2, PRKG1, PYGM, ATP6V0B, MYO10, VAV2, CAMK2A, DGKI, RAB7A, PRNP, NMNAT3, GYS1, RAC2, PDE1A, IDH3A, LIFR, MBOAT1, SDHC, THRA, HNF1B, TNF, ACTC1, BST1, FARP2, IL12B, GNAO1, AKT3, PPP3CC, NCAM2, NRAS, PRKD3, PPA2, NOTCH2, VCAM1, PRKCG, GABRG3, GCDH, PDE8A, MAPK3, ARHGAP10, GRIN2B, CTNNB1, CCDC6, CRK, DHRS3, DOCK2, AFDN, ONECUT1, RASGRF1, WNT3, RRM2, ATP2A3, TNFRSF11A, CREBBP, FGF14, CYP2C8, PLA2G4B, KCNMB4, EPO, PLPP3, ITPR1, ACSBG1, GLB1, PRKACB, SOD1, ME3, PLCB1, SETD7, RXRA, PTGER3, TBX3, FCGR3A, TJP1, RAB5C, GMPR, CALM2, TCF7L2, FH, MAML2, GATA4, LPL, CPT1B, NANOG, PIK3R1, EGFR, LILRA4, PPP2R5C, LDHA, PATJ, OGDHL, IL1R1, ALDH1A2, FZD4, G6PC2, OR10G3, PRKACG, ITGA2, SLC8A1, RPS6KA2, PCYT1A, AGK, PDX1, GRM6, TOMM40, LPAR3, FBXO25, ACOX3, KCNMA1, CDC42, PLA2G3, EP300, ATP1A2, STIP1, GNAI3, NECTIN2, YAP1, TRAF6, ITGA1, HK3, ADCY5, IRF8, ST3GAL1, FGF11, GJD2, PLOD3, HRAS, HK2, DLL1, POU5F1, PLN, ENPP1, GALM, TP53, COL24A1, PIK3CA, PLCB2

Column: pone.0185797.s009.docx-0-gene_j
Caption: t-transformation of the covariance, 43 ancestral bow-free covariances, connecting 43 (35 seeds) target genes (**S2 Table**)  Selected ancestral bow-free covariances (p < 0.05, values in bold) between pairs of “target” (outgoing degree = 0) nodes of the extracted Steiner tree.Pairs of target genes that do not share a directed path are called ancestral bow-free nodes. When these genes share significant covariances, there may be an unobserved common cause perturbing their interaction. This condition is evaluated using a latent variable (LV) model in which a LV, influenced by the group variable C (0 = controls, 1 = cases), is connected to the two bow-free targets. A LV is designed as a significant unknown cause acting on the targets, if the C->LV interaction is significant (i.e., p-value(C->LV) < 0.05, in bold), and the LV model has a good fit (i.e., p-value of the Likelihood Ratio Test (LRT) ≥ 0.05, in bold).(DOCX)  Click here for additional data file
Genes (28): CPT1B, VCAM1, KCNMB4, GABRG3, RRM2, GALM, UGP2, IL12B, PPA2, PATJ, PLOD3, ARHGAP10, GATA4, PRKD3, GRIN2B, ATP2A3, CRK, AGK, LRP1, LDHA, MYO10, TOMM40, PLCB3, IL1R1, ACTC1, NECTIN2, TUBA1C, IDH3A

Column: pone.0185797.s009.docx-0-gene_k
Genes (27): KCNMB4, HNF1B, POU5F1, SLC8A1, RRM2, OR10G3, ATP1A2, GABRG3, AGK, ARHGAP10, KCNMA1, PPA2, MAPK11, CPT1B, NCAM2, GMPR, NMNAT3, NOTCH2, DGKI, TOMM40, PCYT1A, ATP2A3, PPP3CC, IL12B, LDHA, TUBA1C, LIFR
